Paper: PMC6892198
Gene lists read by software from the paper's tables and supplementary files (Rummagene). Names were converted to human gene symbols, whatever the organism studied; row order is not kept.

Column: 40246_2019_Article_248.nxml--Gene
Caption: are crucial for human embryogenesis and life—data that are consistent with mouse studies (Table **2**)  Mouse phenotypes for genes involved in the retinoic acid synthesis, degradation, and signalingADH4RALDH1RALDH2RALDH3ALDHXALDH12 or RALDH4CRABP-ICRABP-IINR1B1NR1B2NR1B3CRBPICRBPIINR2B1NR2B2NR2B3
Genes (24): ADH1A, ADH7, ALDH1A1, ALDH1A2, ALDH1A3, ALDH1B1, ALDH8A1, CRABP1, CRABP2, CYP1B1, CYP26A1, CYP26B1, CYP26C1, FABP5, RARA, RARB, RARG, RBP4, RDH10, RDH5, RXRA, RXRB, RXRG, STRA6

Column: 40246_2019_Article_248.nxml--Synonyms
Genes (13): ADH4, ALDH1A1, ALDH1A2, ALDH1A3, ALDH1B1, RARA, RARB, RARG, RBP1, RBP2, RXRA, RXRB, RXRG
